Paper: PMC13511586
Gene lists read by software from the paper's tables and supplementary files (Rummagene). Names were converted to human gene symbols, whatever the organism studied; row order is not kept.

Column: v1.xml-Table_1-Gene_Name
Genes (10): ACE ACHE ADRA2A CCNA2 CDK1 GADD45A HCK JUN MAOA MAOB

Column: v1.xml-Table_2-Receptor
Genes (6): ACE ACHE CDK1 HCK MAOA MAOB
